Gene lists read by software from the paper's tables and supplementary files (Rummagene). Names were converted to human gene symbols, whatever the organism studied; row order is not kept.

Genes (237): MYH11, HELB, ASH2L, ARHGEF4, HIPK1, PRKD3, SLF2, FNDC3B, HSPE1, SLC35A3, FLT4, DAPK2, PCM1, NOTCH2, ZC3H7B, SLC5A3, PIK3CA, CFAP53, PKD1, LRP3, MAP4, FBH1, USP54, GPR146, MCF2L, DMXL1, RAP1GDS1, ANKRD11, ITK, GNE, SPG11, SESN1, RAB31, PNPLA2, RSRP1, VGLL1, ISM2, NUP133, PDLIM5, LIMS2, RMDN2, NKIRAS2, SIPA1L1, LIMA1, STRADA, TBC1D5, CD82, SPECC1L, CR1, ERGIC1, PRDM11, CMTM6, MOB1B, SKI, RHOT1, ZDHHC12, SLC35B4, NR3C1, SLK, MED26, TPRA1, HSPG2, MTOR, SLC39A10, ATRX, LOXL3, LRRC32, GOLGA3, TPCN2, MRTFB, JAML, PLN, PPL, TPM3, SETD1B, ZNF648, EP300, ATOSA, ZBTB7B, TMEM97, ACOT9, CHD7, TANC2, AFF4, ATP1B3, KITLG, TMEM184B, TPM1, RESF1, SEPSECS, RALGAPA1, NAPG, DISP1, POSTN, FAT2, HSPA4L, ITGA1, TRIP11, CRAMP1, ADAM23, XRN1, VWF, CEP89, STAB1, PRKAR1B, REST, TTC28, PANK3, COL12A1, CCNJ, ITGA8, SPTBN1, TECPR1, WWC3, RGS12, EP400, CASS4, TNRC6A, PLEKHG5, DGKH, EXOC6, PTK2, MMRN2, RUNDC1, CCDC85A, PCNT, DOCK7, GPC5, MARCHF2, JMY, KLC1, CALCOCO2, PEAK1, ATXN10, UBR5, RAB14, SFT2D3, RNF128, ENDOV, COL6A3, SRI, MIA3, USP15, CX3CL1, PRPF8, PEAK3, PLCE1, CHD9, KCNS3, TRPC6, PRKCZ, COMMD2, CDC42EP1, TRNT1, FRYL, PPARGC1B, SQOR, MACF1, ILRUN, PLEC, KMT2A, ELF1, MAPK8IP3, DNAJB4, RBL2, LMNB2, DCHS1, PBX3, PDGFRB, SMIM30, AIDA, ING3, PTPRB, UBR4, JPH1, PPM1K, CELSR3, PARP8, FAT1, LARP4, MBNL2, FASN, ACACB, OXCT1, DYNC1H1, HOXB3, DTYMK, SPRY3, VANGL1, PRRC2B, ZC2HC1A, CXCL12, ZBTB18, TNS1, NAV1, ENTPD3, SLIT3, LACTB, CASR, PLEKHH2, UGGT1, PROS1, SEPTIN11, SSR1, ITPR3, TAB2, TRAPPC3, KLHL24, GABPA, RBM25, AZI2, KEL, SOS2, MPC1, TET1, TERB2, NFE2L2, NEDD4L, RIPOR1, RHOJ, ASH1L, TNRC6B, ARHGAP32, MYLK, SYTL2, ABI2, IL10RB, DLC1, FILIP1L, PHF5A, SYNE2, MTMR8, BMPR2, RMDN3, ELK4, KIAA1549, RNF43
Column: DataSheet_3.xlsx-VN1203_-_Lung_3_dpi-Geneid
Caption: All alternatively spliced genes for both VN1203 and BC500 experiments can be found in **Supplementary File 3**  Click here for additional data file

Genes (255): RMDN2, JMY, ACACB, SQOR, TBC1D5, RAB14, FBH1, KLC1, KEL, RHOJ, KIAA1549, SPRY3, PPM1K, PRKD3, SLIT3, RNF43, SETD1B, TGFBR1, ISM2, SEPTIN11, ILRUN, PNPLA2, SLF2, PCDHGA4, MBNL2, ITPR3, XRN1, NFE2L2, HHLA2, MZT2B, HOXB3, TANC2, PLEKHH2, VWF, DIDO1, DCHS1, ELF1, ZDHHC12, COL12A1, PDLIM5, TERB2, BMPR2, PARP8, CXCL12, LARP4, CFAP53, PCM1, CEP89, ABI2, NAV1, TRNT1, DISP1, PLN, RBM25, NEDD4L, USP54, CA13, HIPK1, WWC3, CSPG4, ASH1L, ITGA8, GABPA, PROS1, RALGAPA1, MCF2L, PRRC2B, SLK, NKIRAS2, FAT1, LOXL3, SEPSECS, BTN1A1, TNRC6B, TTC28, MAP4, PTPRB, MMRN2, SLC39A10, ACOT9, VGLL1, LMNB2, PKD1, CHIA, IVNS1ABP, MTMR8, TECPR1, DMXL1, MRTFB, CASS4, NR3C1, LACTB, CX3CL1, DNAJB4, SOS2, TPCN2, RHOT1, AFF4, SFT2D3, MYLK, PLCE1, SSR1, TRIP11, GOLGA3, SPTBN1, RIPOR1, LIMS2, PSAP, RESF1, GYPC, FNDC3B, GNE, EP400, ZC3H7B, SYTL2, PRKCZ, ZBTB18, PANK3, ATXN10, SESN1, PRDM11, TET1, USP15, SLC5A3, RSRP1, DAPK2, SMIM30, DGKH, TPM1, CALCOCO2, ITK, PCNT, CR1, HSPE1, ERGIC1, HSPG2, TPRA1, RAP1GDS1, PEAK3, POSTN, ZBTB7B, SKI, NAPG, TRAPPC3, PBX3, PEAK1, UGGT1, UBR5, TNRC6A, CMTM6, SIPA1L1, KCNS3, DOCK7, VANGL1, ITGA1, KMT2A, RUNDC1, FRYL, PRPF8, TMEM97, CCDC85A, CRAMP1, RGS12, UBR4, TRPC6, ANKRD11, PTK2, ENTPD3, EP300, SLC35B4, SLC35A3, MED26, TRPC4AP, CELSR3, PLEKHG5, ATRX, CD82, MIA3, STAB1, NOTCH2, HSPA4L, KLHL24, CCDC51, GPR146, PPL, CDC42EP1, AZI2, ATOSA, IL10RB, DTYMK, JAML, TAB2, MTOR, KITLG, MOB1B, OXCT1, ZC2HC1A, RAB31, FLT4, ASH2L, PHF5A, TNS1, EXOC6, SPG11, DYNC1H1, MACF1, LRP3, GPC5, PPARGC1B, TRNAU1AP, CHD7, RMDN3, SPECC1L, RNF128, MYH11, AIDA, ATP1B3, ARHGAP32, FASN, CHD9, LRRC32, ING3, CASR, MARCHF2, STRADA, TMEM184B, PIK3CA, JPH1, MUSTN1, LIMA1, CCNJ, PRKAR1B, MPC1, PLEC, HELB, ENDOV, FAT2, COL6A3, ZNF648, MAPK8IP3, NPAT, MPRIP, TPM3, SRI, RBL2, ARHGEF4, ADAM23, COMMD2, ELK4, SYNE2, PDGFRB, DLC1, FILIP1L, REST, NUP133
Column: DataSheet_3.xlsx-VN1203_-_Lung_3_dpi-GeneID
Caption: All alternatively spliced genes for both VN1203 and BC500 experiments can be found in **Supplementary File 3**  Click here for additional data file

Genes (5): PDLIM5, COL6A1, KMT2A, SSR1, TPM1
Column: DataSheet_3.xlsx-BC500_-_Lung_1_dpi-Geneid
Caption: All alternatively spliced genes for both VN1203 and BC500 experiments can be found in **Supplementary File 3**  Click here for additional data file

Genes (6): TRNAU1AP, COL6A1, KMT2A, SSR1, TPM1, PDLIM5
Column: DataSheet_3.xlsx-BC500_-_Lung_1_dpi-GeneID
Caption: All alternatively spliced genes for both VN1203 and BC500 experiments can be found in **Supplementary File 3**  Click here for additional data file

Genes (10): KMT2A, MTHFSD, ENDOV, LMBR1, COL6A1, PDLIM5, SSR1, TPM1, TRAPPC3, NCOA7
Column: DataSheet_3.xlsx-BC500_-_Lung_2_dpi-Geneid
Caption: All alternatively spliced genes for both VN1203 and BC500 experiments can be found in **Supplementary File 3**  Click here for additional data file

Genes (11): NCOA7, COL6A1, LMBR1, ENDOV, TPM1, MTHFSD, KMT2A, SSR1, TRAPPC3, ISY1, PDLIM5
Column: DataSheet_3.xlsx-BC500_-_Lung_2_dpi-GeneID
Caption: All alternatively spliced genes for both VN1203 and BC500 experiments can be found in **Supplementary File 3**  Click here for additional data file

Genes (7): RMC1, SSR1, PDLIM5, PITPNB, COL6A1, TPM2, TPM1
Column: DataSheet_3.xlsx-BC500_-_Lung_3_dpi-Geneid; DataSheet_3.xlsx-BC500_-_Lung_3_dpi-GeneID
Caption: All alternatively spliced genes for both VN1203 and BC500 experiments can be found in **Supplementary File 3**  Click here for additional data file

Genes (5): DCAF5, TRNAU1AP, ABCA5, TBC1D24, NKIRAS2
Column: DataSheet_3.xlsx-BC500_-_int_1dpi-GeneID
Caption: All alternatively spliced genes for both VN1203 and BC500 experiments can be found in **Supplementary File 3**  Click here for additional data file

Genes (22): NDC1, WASL, M6PR, ITGAE, NKIRAS2, HOXB3, MTHFSD, ZBTB7B, MAPK6, FBXL18, ENDOV, AKAP7, DIP2A, SQOR, NGEF, MIEF1, PSMG2, SORBS1, SLC44A2, TBC1D24, CORO1C, HS1BP3
Column: DataSheet_3.xlsx-BC500_-_int_2_dpi-Geneid
Caption: All alternatively spliced genes for both VN1203 and BC500 experiments can be found in **Supplementary File 3**  Click here for additional data file

Genes (30): MYZAP, MAPK6, ZBTB7B, ENDOV, FBXL18, ABCC1, PSMG2, ITGAE, MEP1B, NGEF, SLC44A2, HS1BP3, NKIRAS2, MIEF1, CENPE, HOXB3, CDH1, DIP2A, SLC9B2, SQOR, AKAP7, CORO1C, SORBS1, M6PR, NDC1, WASL, MTHFSD, TLL2, TBC1D24, ARRDC2
Column: DataSheet_3.xlsx-BC500_-_int_2_dpi-GeneID
Caption: All alternatively spliced genes for both VN1203 and BC500 experiments can be found in **Supplementary File 3**  Click here for additional data file

Genes (7): MUC2, MAPK6, LCMT2, NUDT14, AKR1A1, NKIRAS2, BRCA2
Column: DataSheet_3.xlsx-BC500_-_int_3_dpi-Geneid; DataSheet_3.xlsx-BC500_-_int_3_dpi-GeneID
Caption: All alternatively spliced genes for both VN1203 and BC500 experiments can be found in **Supplementary File 3**  Click here for additional data file

Paper: PMC8602823 (part 4 of 4)
